Paper: PMC5818606
Gene lists read by software from the paper's tables and supplementary files (Rummagene). Names were converted to human gene symbols, whatever the organism studied; row order is not kept.

Column: 41467_2018_3100_MOESM6_ESM.xlsx-Sheet1-Genes
Caption: values in multiple component statistics that together produce a posterior sweep probability >50% (Fig. **3**)  Supplementary Data 3
Genes (124): ABCB10, ABCC4, ABT1, ADK, AKAP9, ARHGAP44, ASTN1, ASTN2, ATP2B1, BTN2A1, BTN2A2, BTN3A1, C1GALT1, CADM1, CAPZB, CARD19, CATSPER4, CD180, CDC25C, CDH2, CDS1, CLPB, CNOT2, CNOT9, CNTN5, COP1, CPNE4, CSDC2, CSNK2A1, DCAF5, DCC, DENR, DESI1, DLG2, DLG5, DLGAP1, DNAH1, DNAH7, DNM3, DROSHA, DUT, E2F6, EEA1, EML4, ESRRG, FER1L6, FMO2, FMO3, FOXJ3, FSIP1, GIMAP4, GRAMD2B, GRIK4, H2BC15, H2BC5, H4C12, HLTF, IFT80, ITGB5, KDM3B, KIF3A, KPNA4, MAP3K9, MAP7D1, MAPKAPK3, MCC, MLIP, MORN3, MYH15, NGF, NOS2, NOXRED1, NSRP1, OTX2, PDGFRA, PEPD, PHACTR3, PIK3R6, PNRC1, PPA1, PPA2, PPP2R3A, PRKCH, PTPDC1, RAB21, RAB3IP, RAD23B, RALGPS1, RASSF8, RFT1, RFX3, RHEX, RNASEH1, RNF11, RNF17, SCLT1, SHROOM3, SLC35F1, SLC4A10, SLCO1A2, SLCO1B1, SSH2, SSTR1, ST7L, SYNGAP1, TAP1, TCF20, TCHP, TMTC2, TRABD2B, TRPM3, TSHZ2, TTN, UBTD1, USP37, VIPAS39, WDR31, ZC3H7B, ZFYVE9, ZKSCAN4, ZKSCAN8, ZNF391, ZNF430, ZNF507

Column: 41467_2018_3100_MOESM6_ESM.xlsx-gene_list_50-MAP7D1
Caption: values in multiple component statistics that together produce a posterior sweep probability >50% (Fig. **3**)  Supplementary Data 3
Genes (34): ASTN2, CNOT2, CNOT9, DCC, DESI1, DLG5, DNAH1, DNM3, DUT, E2F6, ESRRG, FOXJ3, FSIP1, GIMAP4, IFT80, ITGB5, KDM3B, MAP3K9, MAPKAPK3, MCC, MLIP, MYH15, PDGFRA, PEPD, PHACTR3, PPA1, RASSF8, SSH2, TCF20, TCHP, TRABD2B, TTN, USP37, WDR31

Column: 41467_2018_3100_MOESM4_ESM.xlsx-CEU-gene
Caption: For application to data from phase **1**  Supplementary Data 1
Genes (54): ADAMTS12, ALG12, APPBP2, ARHGAP26, ARL15, BCAS3, BNC2, CCNT2, CLVS1, CUX2, CYP4Z1, CYRIA, DARS1, DGKB, DUT, EIF3H, EPN2, GOLIM4, GPATCH1, HAO1, HECTD4, HERC2, INPP4B, IPMK, KCNH7, LCT, LIMCH1, MAP3K19, MCM6, MYEF2, NECTIN3, NRXN1, OTUD7A, POU2F3, PPM1L, PPP2R5E, PRDM16, R3HDM1, RAB3GAP1, RGS9, SLC12A1, SLC22A23, SLC24A5, SLC26A5, SLC45A2, SNRPC, TACR1, TFDP1, TMEM163, TTC39C, UBXN4, UTRN, ZMYM6, ZRANB3

Column: 41467_2018_3100_MOESM4_ESM.xlsx-CHB_JPT-gene
Caption: For application to data from phase **1**  Supplementary Data 1
Genes (209): ADAM17, ADAMTS6, ADCY2, ADH1C, AMPH, ANKRD45, APBB2, APLF, APPBP2, ARHGAP24, ARHGEF12, ASXL2, ATP8A2, BABAM2, BACE2, BBX, BCAS3, BCKDK, BEND4, BLK, BNC2, C2CD5, C5orf34, CCDC138, CCDC73, CDC14B, CDH13, CDH7, CELSR1, CENPW, CHD2, CHST6, CNTN6, CNTNAP2, COL26A1, COPB2, CPM, CPSF3, CRX, CSNK1G1, CSTPP1, CTNNA3, CUEDC1, CUX1, DAPK2, DCAF12, DCT, DDX55, DGKG, DGKZ, DLGAP3, DNAJC5B, DNAL1, DOCK8, DSG1, DYSF, EDAR, EFEMP1, EFNA5, EGFR, EPHB1, ERBB4, ERC1, ERN1, EXOC6B, F5, FAM167A, FAM174A, FBXO31, FHIT, FN1, FOXK1, FOXP1, FSTL4, GAB1, GABRB3, GALNT14, GAREM2, GOLIM4, GPR158, GPRC5A, GXYLT2, HADHA, HDAC9, HEATR6, HERC1, HINT3, IKZF2, IQCB1, KAT8, KAZN, KCNB2, KCNK3, KCNN3, KIAA1217, KIF3C, KIRREL3, KLHL24, KLK4, LAMA2, LIMS1, LPIN1, LRIG1, LRRC59, LYST, MIDEAS, MIMS2, MPPED1, MRPL20, MTFR2, MYT1, N4BP1, NEK1, NFATC3, NTM, OCA2, OTUD7A, PAH, PAPOLA, PARD3B, PCDH15, PIK3CA, PLEKHF2, PLEKHH2, PPFIA1, PRKAG3, PRKG1, PRSS53, PRSS8, PRTG, PRXL2A, PSMB1, PTK6, PXK, RAB10, RANBP2, RAPGEF2, RBPMS2, RERE, RFX2, RNF168, RNF216, RNF217, RNGTT, ROR1, RPS19BP1, RTTN, SCN4A, SFMBT2, SHLD2, SLC28A2, SLC30A9, SLC35F3, SLC37A1, SLC39A8, SLC6A15, SLC6A18, SMC6, SMG1, SNRPD1, SNRPN, SORCS1, SORCS2, SORCS3, SP100, SPIN1, SRPK2, SSBP2, SSH2, ST6GALNAC3, STK32B, STPG2, STX4, STX8, STXBP5L, SULT1C4, SV2B, SYPL2, SYT3, TAF4B, TCF7L2, TCTN2, TENM4, TERF1, TFDP1, TMEM116, TMEM267, TNRC6B, TPK1, TRAPPC9, TRPM1, TRUB1, TTLL4, UBE2S, UFM1, UMOD, UNC13A, USP3, VAV2, VRK1, VWF, XKR6, XYLT1, YWHAQ, ZNF609, ZNF646, ZNF668, ZNF804B, ZRANB3

Column: 41467_2018_3100_MOESM4_ESM.xlsx-YRI-gene
Caption: For application to data from phase **1**  Supplementary Data 1
Genes (25): ACKR1, APOL1, APOL2, CDH4, CENPO, CNTNAP2, CTNS, DOCK3, FCER1A, FUT9, GKAP1, INPP4A, IPMK, MIER1, PTK6, RBFOX2, SHPK, SLC35D1, SLC39A4, SPINT2, SRMS, TRPV1, VAV2, ZNF396, ZNF804A

Column: 41467_2018_3100_MOESM5_ESM.xlsx-CEU-Gene
Caption: 1 of the 1000 Genomes Project, we used training simulations from the Schaffner demographic model**2**  Supplementary Data 2
Genes (61): ACAD11, ACMSD, ADAMTS12, ALG12, APPBP2, ARHGAP26, ARL15, BCAS3, BNC2, CCNT2, CLVS1, CTXN2, CUX2, CYP4Z1, CYRIA, DARS1, DGKB, DUT, EIF3H, EPN2, FMC1-LUC7L2, GOLIM4, GPATCH1, HAO1, HECTD4, HERC2, INPP4B, IPMK, KCNH7, LCT, LIMCH1, LUC7L2, MAP3K19, MCM6, MICU1, MYEF2, NECTIN3, NRXN1, OTUD7A, POU2F3, PPM1L, PPP2R5E, PRC1, PRDM16, R3HDM1, RAB3GAP1, RGS9, SLC12A1, SLC22A23, SLC24A5, SLC26A5, SLC45A2, SNRPC, TACR1, TFDP1, TMEM163, TTC39C, UBXN4, UTRN, ZMYM6, ZRANB3

Column: 41467_2018_3100_MOESM5_ESM.xlsx-CHB_JPT-Gene
Caption: 1 of the 1000 Genomes Project, we used training simulations from the Schaffner demographic model**2**  Supplementary Data 2
Genes (115): ADAM17, ADAMTS6, APBB2, APPBP2, ARHGAP24, ARHGEF12, ASXL2, ATP8A2, BABAM2, BACE2, BBX, BCAS3, BLK, BPIFB4, C2CD5, C5orf34, CCDC138, CDH7, CELSR1, COPB2, CRX, CTNNA3, CUEDC1, CUX1, DDX55, DNAJC5B, DNAL1, DSG1, DYSF, EDAR, EGFR, EPHB1, EXOC6B, FAM167A, FAM174A, FHIT, FOXP1, FRMD4A, GAB1, GABRB3, GALNT14, GOLIM4, GPR158, GPRC5A, HADHA, HEATR6, HERC1, HINT3, IQCB1, KAT8, KCNN3, KIAA1217, KIRREL3, KLHL24, KLK4, LAMA2, LIMS1, LRRC59, LYST, MIMS2, MTFR2, MYT1, NFATC3, NTM, OCA2, PAH, PCDH15, PLEKHF2, PLEKHH2, PPFIA1, PRB4, PRKAG3, PRPF18, PRSS53, PTK6, RAB10, RANBP2, RERE, RNF216, ROR1, SCN4A, SHLD2, SLC30A9, SLC37A1, SLC6A15, SMC6, SNRPN, SORCS1, SORCS3, SP100, SPIN1, SSBP2, SSH2, ST6GALNAC3, STX8, STXBP5L, SULT1C4, SYT3, TAF4B, TERF1, TFDP1, TRAPPC9, TRPM1, TRUB1, TTLL4, USP3, VKORC1, VRK1, XKR6, XYLT1, YWHAQ, ZNF609, ZNF670, ZNF695, ZNF804B

Column: 41467_2018_3100_MOESM5_ESM.xlsx-YRI-Gene
Caption: 1 of the 1000 Genomes Project, we used training simulations from the Schaffner demographic model**2**  Supplementary Data 2
Genes (31): ACKR1, APOL1, APOL2, CADM3, CDH4, CENPO, CNTNAP2, CTNS, DOCK3, FCER1A, FUT9, GKAP1, HBE1, HBG2, INPP4A, IPMK, MIER1, OR51B5, P2RX5, PTK6, RBFOX2, RCL1, SHPK, SLC35D1, SLC39A4, SPINT2, SRMS, TRPV1, VAV2, ZNF396, ZNF804A

Column: 41467_2018_3100_MOESM7_ESM.xlsx-Sheet1-Gene
Caption: to identify putatively functional mutations near the sites identified by SWIF(r) (see Supplementary Data **4**)  Supplementary Data 4
Genes (16): ADIPOQ, ASTN2, CAPSL, DNM3, DUT, ESRRG, MCC, MLIP, MYH15, PATJ, PDGFRA, PEPD, PHACTR3, RASSF8, SIDT2, TTN
